Paper: PMC7181628
Source: Rummagene, which extracts columns of genes from supplementary tables. Genes are given as human symbols even where the study used another organism, and not in the table's order.

Column: 41467_2020_15846_MOESM11_ESM.xlsx-Supplementary_Fig_6-Unnamed_2; 41467_2020_15846_MOESM6_ESM.xlsx-Untreated_LGR5_vs_LGR5--Unnamed_1
Caption: the morphology (Supplementary Fig. 5a–c) and CK19/HNF4α expression in the corresponding allograft tumors (Fig. **3**)  Supplementary Data 3
Genes (11): FGR, ADCY4, HLX, CYP4X1, PITX3, CMA1, CELSR3, NKD2, FABP2, MMP8, MYL4
